Gene lists read by software from the paper's tables and supplementary files (Rummagene). Names were converted to human gene symbols, whatever the organism studied; row order is not kept.

Genes (5): CHAT GFAP GRHL3 TBR1 VIP
Column: bjw016.nxml--Antigen
Caption: serum in TW; Jackson ImmunoResearch for 1h. Sections were then placed into primary antibody (**Table 1**)  Antibody information5-HTCRCHATGFAPIBA-1PARVSOMTBR-1VIP

Paper: PMC4910673
